Paper: PMC4526039
Gene lists read by software from the paper's tables and supplementary files (Rummagene). Names were converted to human gene symbols, whatever the organism studied; row order is not kept.

Column: mmr-12-03-3331.pdf-1-Gene
Genes (8): GAPDH, ITGB1, ALCAM, CD34, NT5E, PTPRC, SPP1, CD44
